Paper: PMC13759312 (part 3 of 3)
Gene lists read by software from the paper's tables and supplementary files (Rummagene). Names were converted to human gene symbols, whatever the organism studied; row order is not kept.

Column: 41551_2025_1584_MOESM3_ESM.xlsx-Table_S5-Unnamed_1
Genes (59): OTULINL, NLN, ATXN3, HM13, PLAT, PRSS23, PSMC4, MMP1, SPG7, PMPCB, RHBDD1, ADAM15, HMCES, EIF3H, SEC11C, USP24, PMPCA, F10, TMEM59, ADAMTSL1, XPNPEP3, TRHDE, AFG3L2, EIF3F, VCPIP1, ADAMTS4, DLD, YBEY, CAPN5, ADAM10, LNPEP, LONP1, NUDT16, LAP3, SPPL2B, OSGEPL1, UFSP2, CLPX, SENP6, UQCRC2, F2, ADAM9, ZMPSTE24, SEC11A, TRAPPC12, YME1L1, METAP1, CAPN2, ECE1, ALG13, CAPNS1, SPCS3, PITRM1, GLMN, PIGK, MMP14, NCSTN, CLPP, MIPEP

Column: 41551_2025_1584_MOESM3_ESM.xlsx-Table_S6-Unnamed_1
Genes (161): BACE1, CES1, ECE1, PLPP1, SEC11C, HSPA5, CTDNEP1, GDPD1, ABHD5, EPHX1, MMP2, LNPEP, YBEY, PON2, ENPP1, ABHD11, PPTC7, ABHD12, PRDX5, UFSP2, PNPLA4, MAN2A1, GUF1, ACOT1, GBA1, ATP6V0E2, AFG2A, TRHDE, TOR1B, PTPRD, NT5E, ACAA2, ADAMTS4, NDUFAB1, ADAMTS12, RAB5A, TATDN1, ATL3, PLPP6, ACOT9, MTHFD2, RRAS2, PNPT1, OTUD5, CLPP, CAPN5, PNPLA8, PNPLA6, PDP2, PMPCA, SPPL2B, HTRA1, ENTPD4, EXOG, FUCA2, AFG1L, RAB10, PRSS23, AIG1, ADAM9, AFG3L2, MRPL44, VCPIP1, F2, HINT2, NAGPA, SPG7, HM13, PIGK, PTRH1, SPCS3, SEC11A, MRPL46, NUDT19, BPNT2, METAP1, MAN1B1, MTMR1, LACTB, DAGLB, ADAM15, ENTPD6, MRPL58, ATL2, PPP4C, ABHD16A, GANAB, SUPV3L1, PTPN1, PDE12, MFN2, INPP5K, PRSS12, TOR1A, ZMPSTE24, VDAC2, LONP1, MACROD1, MGME1, ENTPD7, DUSP11, ALG13, MIPEP, CAPN2, SMPDL3A, EDEM1, EXD2, NCEH1, APOBEC3C, EIF4A3, MOGS, XPNPEP3, ATXN3, THEM4, ADAM10, BPHL, RIDA, ENDOD1, DDX28, ADAM19, CPNE1, HMCES, SLC25A16, ACOT13, MMP1, ACOT8, MBLAC2, PNKP, PIP4P2, PARL, TREX1, SENP6, FAHD2B, DHX9, BACE2, MCM7, NT5DC3, EDEM3, PITRM1, RHOT1, NDST1, PPA2, GDE1, PGAM5, CLU, YME1L1, NT5DC2, MINPP1, SMPD4, MMP14, SACM1L, CPOX, USP30, RHBDD1, FAHD1, ABHD10, RHOT2, ARG2, PLAT, APOBEC3B, PMPCB

Column: 41551_2025_1584_MOESM3_ESM.xlsx-Table_S7-Unnamed_1
Genes (66): YME1L1, TRHDE, CAPN5, CAPN2, FAP, MMP1, F2, ATXN3, DLD, ECE1, UFSP2, SENP6, CPNE1, MIPEP, CLPP, BACE2, ABHD5, ADAM15, UQCRC2, PRSS23, SEC11A, SPPL2B, AFG3L2, LNPEP, SPCS3, PMPCA, ADAM10, OTUD5, HMCES, PLAT, PARL, ADAM19, CPOX, HM13, PDIA3, BACE1, TRAPPC12, SPG7, CUL7, METAP1, HTRA1, PIGK, XPNPEP3, NCSTN, MMP14, LACTB, MMP2, YBEY, ADAMTS4, ADAM9, RHBDD1, PMPCB, PITRM1, TMEM59, OTULINL, SEC11C, LONP1, CLPX, ZMPSTE24, OSGEPL1, ALG13, ADAMTS12, VCPIP1, USP30, PRSS12, CAPNS1

Column: 41551_2025_1584_MOESM3_ESM.xlsx-Table_S12-Unnamed_1
Genes (44): TMEM214, TMEM59, TM9SF4, TMEM127, PEDS1, TMED9, TMEM47, TMEM62, TMEM131, TMEM68, TMEM115, TMEM67, TMEM200A, CDC50A, TMEM222, TMEM101, TMEM217, TMEM11, TMEM161A, TMEM70, TMEM33, TM9SF1, TMEM209, TMEM87A, TMEM63B, TMEM263, TMEM65, TMEM237, TMEM43, TMX4, TMEM245, TMEM138, SLC38A12, TMEM205, TMEM168, TMEM109, TMEM201, TMEM41A, TM9SF2, TMEM97, TMEM39A, TM9SF3, TMEM231, TMEM165

Column: 41551_2025_1584_MOESM7_ESM.pdf-1-Unnamed_1
Genes (5): ADAM10, MMP2, ADAM9, MMP1, MMP14
